Paper: PMC12615840
Source: Rummagene, which extracts columns of genes from supplementary tables. Genes are given as human symbols even where the study used another organism, and not in the table's order.

Column: 41598_2025_15358_MOESM7_ESM.xlsx-Table_S2-Talbe_S2_Identification_of_2_446_differentially_expressed_genes_in_colorectal_cancer_patients
Genes (2430): A2M, A4GALT, AAAS, ABCC9, ABCD1, ABCF3, ABHD10, ABL2, ABLIM3, ABTB2, ACAD11, ACAD8, ACHE, ACMSD, ACP5, ACP6, ACTB, ACTR3B, ACTR5, ACTR8, ACVR2B, ACYP1, ACYP2, ADAM12, ADAM19, ADAM8, ADAMTS1, ADAMTS10, ADAMTS12, ADAMTS2, ADAMTS3, ADAMTS4, ADAMTS7, ADAT2, ADCYAP1, ADH1C, ADM, ADRA1D, ADSL, ADTRP, AEBP1, AFAP1, AFAP1L1, AFG2A, AFMID, AGAP1, AGAP5, AGAP6, AGGF1, AGMAT, AGPAT5, AHCYL2, AIRIM, AJAP1, AK2, AK9, AKAP12, AKAP14, AKAP3, AKR1A1, AKT3, ALDH1L2, ALDH3B1, ALDH4A1, ALDH6A1, ALDH7A1, ALDH8A1, ALG10, ALG6, ALKBH2, ALPL, ALPP, ALX4, AMDHD1, AMOTL1, AMY2B, ANAPC10, ANGEL1, ANGPT2, ANGPTL1, ANGPTL2, ANGPTL3, ANGPTL4, ANKAR, ANKHD1, ANKRD1, ANKRD13A, ANKRD16, ANKRD36, ANKRD36B, ANKRD42, ANKRD53, ANKRD65, ANKZF1, ANO1, ANO5, ANPEP, ANTXR1, ANXA1, AP2A1, APBB3, APEH, APLNR, APLP2, APOC1, APOD, APOE, APOM, AQP3, AQP8, AQP9, ARB2A, ARFIP2, ARG1, ARG2, ARHGAP1, ARHGAP20, ARHGAP24, ARHGAP31, ARHGAP8, ARHGDIB, ARHGEF15, ARHGEF17, ARID5A, ARL14, ARL17A, ARL17B, ARL4C, ARL6, ARL6IP4, ARMC2, ARMC3, ARPC1B, ARPC2, ARRDC2, ARSI, ARSK, ARVCF, ASAH2B, ASAP3, ASB14, ASCC3, ASF1A, ASIC1, ASPA, ASPN, ATG10, ATG13, ATIC, ATOSB, ATP2A1, ATP6V1E2, ATP8B2, ATPAF1, ATRIP, ATXN7L2, AVIL, AVPR1A, AXL, B3GALT4, B3GALT5, B3GAT2, B3GNT7, B4GALT1, B9D1, BAALC, BACE1, BAG3, BAP1, BARX1, BASP1, BATF, BBS1, BCAS2, BCAT1, BCDIN3D, BCL11B, BCL3, BCL6B, BCL7A, BCL7B, BCL9L, BDH1, BDKRB1, BDKRB2, BEND3, BEND6, BEX1, BEX4, BGN, BHLHE41, BICC1, BIN3, BIRC3, BMP1, BMP2, BMP6, BMS1, BNC2, BPHL, BRD8, BSN, BST1, BTF3, C10orf95, C11orf16, C11orf65, C11orf86, C11orf96, C11orf98, C12orf60, C14orf132, C15orf40, C15orf61, C16orf46, C16orf95, C17orf100, C19orf33, C19orf67, C19orf84, C1QA, C1QB, C1QBP, C1QC, C1QTNF6, C1QTNF9B, C1R, C1S, C1orf174, C1orf50, C1orf52, C21orf58, C22orf23, C2orf15, C2orf42, C3orf49, C3orf80, C4orf46, C5AR1, C5orf34, C6orf163, C9orf43, CA1, CA14, CA2, CA4, CAB39, CACNA1D, CADM3, CALB2, CALCRL, CALD1, CALHM2, CALU, CAMSAP2, CAPN1, CAPN2, CARD11, CARD8, CATSPER2, CAV1, CAV2, CBR4, CBY3, CCAR2, CCDC127, CCDC134, CCDC138, CCDC157, CCDC17, CCDC174, CCDC18, CCDC184, CCDC25, CCDC28B, CCDC30, CCDC38, CCDC57, CCDC66, CCDC7, CCDC71L, CCDC77, CCDC8, CCDC80, CCDC88A, CCDC93, CCL13, CCL2, CCL8, CCNC, CCNH, CCNJ, CCNO, CCT2, CCT7, CCT8, CD109, CD14, CD163, CD22, CD248, CD276, CD320, CD34, CD36, CD37, CD59, CD86, CD93, CD99L2, CDC23, CDC25C, CDC40, CDC42BPA, CDC42EP3, CDC42SE1, CDC7, CDCA2, CDH11, CDH19, CDH5, CDK15, CDKL3, CDKN2A, CDKN2B, CDPF1, CENPH, CENPK, CENPU, CEP57L1, CEP68, CEP72, CEP83, CEP95, CERCAM, CETN3, CFAP210, CFAP263, CFAP276, CFAP418, CFAP43, CFAP44, CFAP52, CFAP53, CFAP69, CFAP70, CFD, CFH, CHCHD4, CHDH, CHEK2, CHFR, CHI3L2, CHIC1, CHMP3, CHMP7, CHP2, CHRDL2, CHST1, CHST11, CHST14, CHST15, CHST2, CHST3, CHSY3, CIDEC, CIMIP2B, CKS2, CLCA4, CLCC1, CLCF1, CLDN11, CLDN20, CLDN4, CLDN5, CLEC11A, CLEC14A, CLEC18A, CLEC1A, CLEC2B, CLEC4D, CLEC7A, CLIC4, CLIC5, CLIC6, CLIP3, CLMB, CLMP, CLPTM1, CLPX, CLTB, CMC1, CMPK1, CMPK2, CMTM1, CMTM3, CMTM4, CMTM8, CNGA4, CNIH4, CNOT10, CNOT7, CNPY2, CNRIP1, CNTD1, CNTN1, COA5, COA7, COG8, COL10A1, COL11A1, COL12A1, COL15A1, COL16A1, COL18A1, COL1A1, COL1A2, COL23A1, COL3A1, COL4A1, COL4A2, COL4A4, COL5A1, COL5A2, COL5A3, COL6A1, COL6A2, COL6A3, COL6A5, COL7A1, COL8A1, COLEC12, COPG2, COPZ2, COQ3, COQ9, COX15, COX18, COX4I1, COX6B2, COX7C, COXFA4L3, CPA3, CPAMD8, CPM, CPNE5, CPNE8, CPNE9, CPT1C, CPT2, CRABP1, CRABP2, CREB3, CREG2, CRELD1, CREM, CRIP2, CRISPLD2, CRYAB, CRYGS, CRYM, CSNK2A3, CSPG4, CST6, CSTF1, CSTF2T, CTH, CTHRC1, CTNNAL1, CTNNB1, CTR9, CTRL, CTSD, CTSK, CTSL, CWC27, CWF19L1, CXCL16, CXCL5, CXCL6, CYB561D1, CYB5D1, CYB5R3, CYB5R5, CYBRD1, CYFIP2, CYGB, CYP1B1, CYP27C1, CYP2C18, CYP2D6, CYP3A7, CYP4X1, CYP7B1, CYTH1, CYTH3, CYTL1, CYYR1, DACT3, DAPK2, DAPK3, DBR1, DBT, DCAF16, DCDC2B, DCHS1, DCHS2, DCN, DCP1A, DCT, DCXR, DDAH1, DDN, DDOST, DDR2, DDTL, DDX19A, DDX20, DDX28, DDX3Y, DDX47, DDX51, DDX60, DDX60L, DECR1, DEDD, DEF8, DEGS1, DENND3, DEPDC1B, DEPDC4, DEPDC5, DESI2, DET1, DFFA, DFFB, DGCR8, DGKA, DHODH, DHRS9, DHX40, DIABLO, DIRAS1, DKK3, DLG4, DMAP1, DMBT1, DNAAF3, DNAAF8, DNAH6, DNAH7, DNAJB5, DNAJB7, DNAJC16, DNAJC25, DNAJC27, DNAJC28, DNALI1, DNASE1L1, DNLZ, DNM3, DNPEP, DPCD, DPEP2, DPH2, DPH5, DPY19L1, DPYD, DPYSL3, DPYSL4, DRC11, DRC2, DRC4, DRG1, DSE, DSEL, DTWD1, DTX3, DUS2, DUSP1, DUSP19, DUSP28, DUSP5, DYSF, DZIP1, DZIP1L, EARS2, EBF1, EBLN2, EBNA1BP2, ECE2, ECSCR, ECT2L, EEF1B2, EEF1E1, EEIG1, EFCAB7, EFEMP2, EFNB2, EFNB3, EFS, EGFL7, EGFLAM, EGR2, EGR3, EHD1, EHD2, EHD3, EIF2AK2, EIF2B3, EIF2B5, EIF3D, EIF3I, EIF4A2, EIF4E3, ELF4, ELK3, ELL, ELL3, ELP3, EMILIN1, EML5, EMP1, EMP3, ENC1, ENDOD1, ENG, ENPP2, ENTPD1, ENTPD8, EPAS1, EPB41, EPB41L4A, EPHB2, EPHB3, EPHB6, EPM2A, EPM2AIP1, EPS8L1, EPX, ERCC6, ERCC8, ERRFI1, ESAM, ESCO2, ETAA1, ETS1, ETS2, EVA1A, EVA1B, EVC, EVI2B, EXOG, EXOSC10, EXOSC6, EXT1, EYA2, EYA3, EZR, F2RL3, F5, FAAH, FABP2, FAF1, FAHD2A, FAM110B, FAM110D, FAM117B, FAM120AOS, FAM131A, FAM151B, FAM162A, FAM163B, FAM167B, FAM169A, FAM171B, FAM180A, FAM186B, FAM194C, FAM20A, FAM216A, FAM227A, FAM227B, FAM53A, FAM76A, FAM78B, FAM86B1, FAM86B2, FANCA, FANCD2OS, FAP, FASLG, FASTKD1, FASTKD3, FBF1, FBLN2, FBLN5, FBN1, FBXL4, FBXL7, FBXO10, FBXO16, FBXO28, FBXO45, FBXW8, FCER1G, FCGR1A, FCGR2A, FCGR3A, FDCSP, FDFT1, FDXACB1, FEM1A, FERMT2, FEZ1, FEZ2, FGD6, FGF2, FGF7, FGGY, FHDC1, FHIT, FIG4, FKBP9, FLI1, FLNA, FLT1, FLT4, FLVCR2, FMOD, FN1, FNBP1L, FNDC1, FNDC4, FNDC8, FOSL1, FOXC1, FOXJ3, FOXN1, FPR3, FRMD6, FSCN1, FSCN3, FSTL1, FSTL3, FTH1, FXYD2, GADD45B, GAL, GAL3ST4, GALNT15, GAR1, GARIN1A, GART, GAS1, GAS7, GATB, GBA1, GBGT1, GCA, GCAT, GCDH, GCSAML, GCSH, GDF9, GDPD1, GDPD4, GEMIN5, GFM1, GFM2, GFOD2, GFPT2, GFRA3, GGT5, GIN1, GINS2, GINS3, GIPC3, GJA1, GJA4, GJB2, GJB3, GKAP1, GLB1, GLB1L3, GLI2, GLI3, GLIS2, GLIS3, GLMN, GLMP, GLS2, GLT8D2, GLUD2, GLYATL1, GMDS, GNA11, GNB3, GNB4, GNG11, GNL2, GNL3, GNRH2, GOLGA6L9, GPAM, GPBP1L1, GPC6, GPHRA, GPN2, GPNMB, GPR137B, GPR176, GPR183, GPR4, GPR61, GPR85, GPRC5A, GPRC5B, GPSM1, GPX8, GREM1, GRIA3, GRID1, GRIN2C, GRPEL2, GRSF1, GSN, GSR, GTF2B, GTF2E1, GTF2E2, GTF2H2C, GTF3C3, GTPBP8, GUCA2A, GUCA2B, GUCY1A2, GUF1, GULP1, GYPC, GYPE, HACE1, HAP1, HAPLN3, HARS2, HAUS3, HAUS6, HCFC1R1, HDAC1, HDAC2, HDAC3, HDAC9, HDC, HDDC2, HELB, HELQ, HERC5, HES6, HESX1, HEXIM2, HEYL, HHIP, HHIPL1, HHIPL2, HIC1, HLX, HMBOX1, HNF1A, HNRNPA1L2, HNRNPA1L3, HOMER3, HOOK1, HOOK3, HOXC6, HPGD, HPS4, HPX, HS3ST3A1, HS6ST1, HSCB, HSD17B1, HSD17B13, HSD17B14, HSD17B3, HSDL1, HSDL2, HSF2, HSPA12B, HSPA1A, HSPA4L, HSPA9, HSPB2, HSPD1, HTR2A, HTRA1, HYDIN, HYPK, ICAM1, IDS, IER5, IFI16, IFI44, IFI44L, IFI6, IFIT1, IFIT2, IFIT3, IFRD2, IFT38, IGDCC4, IGF2BP3, IGFBP1, IGFBP3, IGFBP4, IGFBP5, IGFBP6, IGFBP7, IGSF9, IL11, IL17RB, IL18, IL1R1, IL1RN, IL23R, IL26, IL33R, IL4R, IL6R, IL6ST, IMMT, ING5, INHBA, INPP4B, INPP5F, INTS10, INTS2, INTS9, INTU, IPO4, IQCC, IQCH, IQSEC3, IRAK1BP1, IRF7, IRGQ, IRS1, ISG15, ISG20, ISM1, ITGA3, ITGA5, ITGAM, ITGAV, ITGB1, ITGB2, ITGB3BP, ITGB5, ITLN1, ITPKC, ITPRIP, IZUMO4, JAM3, JAZF1, JDP2, JMY, JUNB, JUND, JUP, KANK1, KANK3, KANSL1L, KBTBD3, KCNB2, KCNC1, KCND3, KCNE1, KCNE4, KCNH6, KCNH7, KCNIP4, KCNJ11, KCNJ16, KCNJ2, KCNJ8, KCNK15, KCTD10, KCTD11, KCTD14, KCTD6, KDM1A, KDM1B, KDM8, KIAA0825, KIAA1755, KIAA1958, KICS2, KIF17, KIF26A, KIF26B, KIF27, KIF9, KIFC3, KIT, KLF1, KLF10, KLF2, KLF7, KLHL27, KLHL32, KLHL4, KLHL41, KLHL6, KLHL8, KLK10, KLK2, KPNA5, KPNA7, KRABD3, KRT19, KRT80, KTI12, KYNU, L1CAM, LAIR1, LAMA1, LAMA3, LAMA4, LAMB3, LAMC1, LAMC2, LAMP5, LAMTOR5, LAPTM5, LARP1B, LARS2, LATS2, LAYN, LBH, LBHD1, LCA5L, LCORL, LDB2, LDOC1, LEAP2, LEKR1, LETMD1, LGALS1, LIAS, LILRB4, LIN37, LINGO4, LIPT1, LIPT2, LITAF, LMCD1, LMLN, LMNA, LMX1B, LNP1, LONRF1, LOX, LOXL1, LOXL2, LOXL4, LRBA, LRGUK, LRIG2, LRP1, LRP2BP, LRRC32, LRRC37A, LRRC37A2, LRRC39, LRRC47, LRRC55, LRRC61, LRRC69, LRRC7, LRRC8A, LRRC8C, LRRN2, LSAMP, LSG1, LSM6, LTBP1, LTBP2, LTV1, LUM, LXN, LY96, LYG2, LYL1, LYPD1, LYRM7, LYSMD4, LYVE1, LZTFL1, LZTS1, M1AP, MAB21L3, MAD2L2, MADCAM1, MAF, MAFB, MAGEH1, MAGEL2, MAGOH, MANEA, MANF, MAP2, MAP7, MAPK8, MAPKAPK2, MAPKAPK3, MAPKAPK5, MARCKS, MARCKSL1, MARS2, MARVELD1, MASP2, MAT1A, MATR3, MBLAC2, MBOAT4, MBOAT7, MCAM, MCC, MCCC1, MCCC2, MCEMP1, MCIDAS, MCL1, MCM9, MCOLN1, MCPH1, MDFI, MDFIC, MDK, MDN1, ME3, MEAF6, MED17, MED18, MED23, MED26, MED31, MED9, MEDAG, MEF2C, MEF2D, MEGF11, MEIS3, MEOX2, METAP1D, METRNL, METTL1, METTL14, METTL3, METTL6, MFAP2, MFAP4, MFAP5, MFGE8, MGAT5, MIA, MIP, MIS18A, MIX23, MIXL1, MKRN2OS, MKS1, MLEC, MLH1, MLYCD, MMACHC, MMP1, MMP11, MMP14, MMP19, MMP2, MMP23B, MMP28, MMP7, MMRN1, MMRN2, MND1, MNX1, MON1A, MORN1, MPDZ, MPHOSPH6, MPL, MPST, MRAS, MRC1, MRC2, MRGPRF, MRM1, MROH8, MRPL1, MRPL16, MRPL3, MRPL30, MRPL37, MRPL39, MRPL42, MRPL44, MRPL46, MRPL50, MRPL53, MRPS18C, MRPS22, MRPS25, MRPS27, MRPS30, MRPS5, MRPS9, MRS2, MRTO4, MS4A2, MS4A4A, MS4A7, MSC, MSLN, MSN, MSR1, MST1, MT1F, MT1H, MT1M, MT2A, MTERF2, MTF2, MTFMT, MTFP1, MTFR1L, MTHFD2L, MTIF2, MTMR2, MTMR3, MTMR4, MTMR7, MTNAP1, MTO1, MTPAP, MTRFR, MTSS1, MTX2, MUC4, MX1, MX2, MXD1, MXRA5, MXRA8, MYB, MYCL, MYCT1, MYD88, MYH7B, MYL5, MYLK3, MYO1C, MYOF, NAA30, NAB2, NAE1, NAGLU, NAGS, NARS2, NASP, NBPF26, NCCRP1, NCEH1, NCF2, NCOA5, NDC1, NDEL1, NDN, NDST2, NDUFA10, NDUFAF2, NDUFAF4, NDUFB5, NDUFS5, NEB, NEIL2, NEK10, NEK4, NEK7, NEU3, NEURL1B, NF2, NFATC1, NFATC4, NFIA, NFKBIA, NFKBIE, NFXL1, NGFR, NHEJ1, NHP2, NID1, NID2, NIF3L1, NIP7, NIPAL4, NIPSNAP1, NKAIN4, NLE1, NLGN1, NLN, NLRP11, NLRP12, NMD3, NMNAT3, NMU, NNMT, NOAZFP, NOB1, NOC2L, NOL9, NOMO3, NOP16, NOTCH3, NOTCH4, NOVA2, NOX4, NOXRED1, NPC1, NPM1, NPR1, NPR3, NPRL2, NPY1R, NR1H2, NR2E3, NR3C1, NR4A3, NRM, NRP1, NRP2, NRXN1, NSA2, NSUN3, NSUN4, NT5DC1, NT5M, NTM, NTNG2, NUDC, NUDT13, NUDT6, NUDT7, NUMBL, NUP35, NUP37, NUP43, NUP85, NXN, NXPE1, OAS1, OAS2, OASL, ODC1, OGFOD2, OLA1, OLFM2, OLFML2A, OLFML2B, OLR1, OMA1, OMP, OPRL1, ORAI2, OSBPL1A, OSCP1, OSGEPL1, OSMR, OTOG, OTUD3, OTUD7A, OVGP1, OXNAD1, OXSM, P2RY11, P2RY6, P3H2, P4HA3, PA2G4, PACS1, PADI2, PAFAH1B1, PAG1, PAICS, PALM, PAMR1, PAN2, PANK4, PAPLN, PAPPA, PARP9, PARS2, PASK, PATZ1, PAXBP1, PBK, PCBD2, PCCB, PCDH12, PCDH17, PCDH7, PCDHB14, PCDHGB7, PCDHGC3, PCGF3, PCM1, PCOLCE, PCOLCE2, PCSK4, PCSK5, PDCD11, PDCD1LG2, PDCL3, PDE12, PDE1B, PDE3A, PDE4A, PDE6G, PDE9A, PDGFB, PDGFRB, PDLIM2, PDLIM3, PDLIM4, PDLIM7, PDP2, PDPN, PDSS1, PDSS2, PEA15, PECAM1, PELI2, PEX12, PEX5, PEX7, PFKFB1, PFKFB3, PGBD2, PHACTR3, PHAF1, PHB1, PHB2, PHF7, PHKA2, PHLDA3, PHLDB1, PHOSPHO1, PHYHD1, PI15, PI4K2A, PICALM, PICK1, PIGV, PIK3R2, PILRA, PIM1, PINX1, PISD, PKD1L3, PKD2L2, PKDREJ, PKN1, PKNOX1, PKNOX2, PLA2G2A, PLA2G6, PLA2G7, PLAC8L1, PLAT, PLAU, PLAUR, PLCD4, PLCH1, PLD3, PLEC, PLEKHG2, PLEKHG4, PLEKHH2, PLEKHO1, PLEKHO2, PLGLB1, PLIN3, PLP1, PLS3, PLVAP, PLXDC1, PLXDC2, PLXNA4, PLXND1, PMFBP1, PMPCA, PMS1, POC5, POLG2, POLI, POLQ, POLR1B, POLR2D, POLR2H, POLR3B, POLR3D, POLR3G, POLR3K, POLRMT, POMGNT1, POP1, POSTN, PPAN, PPARD, PPAT, PPBP, PPFIBP2, PPIB, PPID, PPIF, PPIP5K2, PPM1H, PPP1R15A, PPP1R18, PPP1R8, PPWD1, PRAF2, PRDM1, PRDM4, PRDX1, PRDX2, PREB, PREX2, PRH1, PRIMPOL, PRKACB, PRKAR2B, PRKCQ, PRMT7, PRMT9, PRND, PROSER2, PROX1, PRPF38A, PRPF38B, PRPH2, PRR16, PRR22, PRRX1, PRRX2, PRTG, PSAP, PSEN1, PSEN2, PSMD6, PSMG4, PSPN, PSRC1, PSTK, PTAFR, PTBP2, PTCD2, PTCD3, PTGDS, PTGES, PTGIR, PTH1R, PTPN12, PTPN18, PTPRM, PTPRU, PTPRZ1, PTRH2, PUS7, PXDC1, PXDN, PYGL, PYGO1, PYY, QDPR, QKI, QPCTL, QRSL1, QTGAL, RAB13, RAB19, RAB31, RAB34, RAB3D, RAB3IL1, RAB7B, RABAC1, RABEPK, RABGGTB, RAC1, RAD17, RAD54B, RAD54L, RAD54L2, RAI14, RALB, RANBP10, RAP1B, RAP2C, RAPGEF6, RARA, RARRES1, RARRES2, RASAL2, RASGRP3, RASL12, RASSF2, RASSF5, RASSF8, RAVER2, RBBP4, RBFA, RBM11, RBM12B, RBM15, RBM28, RBM4, RBM45, RBM5, RBMS1, RCAN1, RCAN2, RCC1, RCC2, RCL1, RCN2, RCN3, RDX, RELB, REM2, REPIN1, RFESD, RFT1, RFTN1, RFX3, RFX4, RFX7, RFXAP, RGL4, RGS10, RGS2, RGS3, RHBDD2, RHBG, RHOB, RHOD, RHOF, RHOG, RHOJ, RIGI, RIMKLA, RIMKLB, RIN3, RIOK2, RIOK3, RIT1, RMND1, RND3, RNF123, RNF135, RNF144A, RNF152, RNF220, RNF222, RNF32, RNF34, RNPC3, ROBO4, ROR2, RORB, RP1, RPA4, RPAP2, RPEL1, RPF1, RPF2, RPIA, RPL10A, RPL11, RPL12, RPL14, RPL22, RPL24, RPL27A, RPL29, RPL3, RPL31, RPL32, RPL34, RPL35A, RPL37A, RPL38, RPL4, RPL5, RPL6, RPL7A, RPL9, RPLP0, RPP14, RPP40, RPS12, RPS13, RPS14, RPS15A, RPS17, RPS18, RPS2, RPS23, RPS24, RPS25, RPS29, RPS3, RPS3A, RPS4Y1, RPS6, RPS7, RPS8, RPSA, RPUSD2, RRAD, RRAS, RRP1, RRP1B, RRP8, RRP9, RSAD2, RSBN1, RSPH14, RSPH4A, RSPO3, RSRC1, RTCA, RTEL1, RTN4, RTN4IP1, RTTN, RUNX2, RUSC1, RUVBL1, RWDD2A, RWDD3, RYR3, S100A10, S100A11, S100A13, S1PR1, SACK1F, SAMD15, SAMD4A, SAMD4B, SAMD8, SAMD9, SAMM50, SAMSN1, SASS6, SAXO6, SBK3, SBNO1, SCAI, SCAMP3, SCARA3, SCARF1, SCARF2, SCEL, SCGB2B2, SCHIP1, SCIN, SCLY, SCN1B, SCNN1B, SCNN1G, SDC2, SDHB, SDK1, SDR39U1, SDS, SEC23A, SECTM1, SEMA3D, SEMA6B, SEMA7A, SENP8, SEPSECS, SERBP1, SERF1B, SERHL2, SERPINB5, SERPINE1, SERPINF1, SERPING1, SERPINH1, SERTAD1, SERTAD2, SESN1, SETD4, SETD9, SETMAR, SF3A3, SF3B3, SFPQ, SFRP2, SFTA2, SFXN2, SFXN4, SGCE, SGIP1, SGK1, SGPP1, SH3GL1, SHC1, SHISA4, SHKBP1, SHQ1, SIGLEC1, SIGLEC5, SIGLEC6, SIGLEC7, SIKE1, SIRPB2, SIRT4, SIRT5, SKP2, SLC10A3, SLC11A1, SLC12A2, SLC15A1, SLC15A3, SLC16A5, SLC16A7, SLC20A1, SLC20A2, SLC22A1, SLC22A17, SLC25A19, SLC25A33, SLC25A38, SLC25A4, SLC25A43, SLC27A2, SLC27A3, SLC2A1, SLC2A11, SLC2A3, SLC2A6, SLC30A1, SLC33A1, SLC35E2B, SLC35G2, SLC36A1, SLC37A2, SLC39A1, SLC39A13, SLC41A2, SLC43A1, SLC44A2, SLC45A2, SLC46A3, SLC4A11, SLC4A4, SLC6A17, SLC6A20, SLC7A2, SLC7A6OS, SLC9A5, SLC9B1, SLCO2B1, SLFN11, SLFNL1, SLITRK5, SLPI, SMARCA1, SMARCA5, SMARCAD1, SMIM45, SMIM8, SMN1, SMPD1, SMPD2, SMURF1, SNAI2, SNRK, SNRNP40, SNX15, SNX19, SNX22, SOCS3, SOCS7, SOD1, SORD, SOX18, SOX9, SP100, SPARC, SPARCL1, SPATA12, SPATA24, SPATA6, SPDYE1, SPDYE5, SPDYE6, SPECC1, SPESP1, SPHK1, SPI1, SPINK5, SPIRE1, SPMIP10, SPOCD1, SPOCK1, SPON1, SPON2, SPRED3, SPRN, SPSB1, SPTY2D1, SRF, SRGAP3, SRGN, SRPX, SRRD, SRSF11, SS18L2, SSC5D, SSPN, SSR1, SSTR2, SSX2IP, ST13, ST3GAL4, ST3GAL6, ST6GALNAC2, ST6GALNAC5, ST6GALNAC6, ST7L, ST8SIA2, ST8SIA4, ST8SIA5, STARD5, STC1, STEAP1, STEAP2, STEAP4, STIL, STK32B, STK36, STOM, STON1, STOX1, STRAP, STRBP, STRIP1, STT3B, STX11, STX6, STXBP4, SULF1, SUOX, SUPT4H1, SUPV3L1, SUSD2, SUSD5, SUSD6, SV2A, SVIL, SWAP70, SWSAP1, SYCE2, SYCE3, SYCP3, SYDE1, SYNC, SYNDIG1, SYNPO, TAC4, TACSTD2, TADA2A, TAF5, TAF9, TAL1, TAMM41, TAP2, TARS2, TAS2R4, TAS2R5, TAX1BP3, TBC1D16, TBC1D30, TBC1D32, TBC1D9, TBCA, TBCCD1, TBP, TBPL1, TBX1, TBX2, TBXA2R, TCAIM, TCAP, TCEA2, TCEAL3, TCEANC, TCEANC2, TCF4, TCP1, TEAD3, TEC, TENM3, TERT, TEX12, TEX9, TFAM, TFAP4, TFB1M, TFDP2, TFE3, TFEB, TFPI, TGFB1, TGFB1I1, TGFB3, TGFBR1, TGM2, THAP2, THAP6, THAP9, THBS2, THEMIS2, THG1L, THNSL1, THOC3, THSD7A, THY1, THYN1, TICAM1, TIE1, TIGD2, TIGD4, TIGD6, TIMM21, TIMP1, TIMP2, TIMP3, TJP1, TK2, TKT, TLCD2, TLL1, TM2D1, TM4SF18, TM6SF1, TMBIM1, TMC3, TMCO6, TMED6, TMEM117, TMEM120B, TMEM127, TMEM140, TMEM158, TMEM161B, TMEM164, TMEM177, TMEM186, TMEM200A, TMEM200B, TMEM204, TMEM231, TMEM232, TMEM255A, TMEM47, TMEM59L, TMEM64, TMEM69, TMEM98, TMIGD1, TMPRSS9, TNC, TNFAIP1, TNFAIP2, TNFAIP6, TNFRSF13B, TNFRSF1A, TNFRSF21, TNFRSF4, TNFSF12, TNKS, TNS1, TOM1L1, TOP3B, TP53AIP1, TP53BP2, TP53TG5, TPBG, TPBGL, TPD52L1, TPM3, TPM4, TPSAB1, TPSB2, TPSD1, TPST1, TRAIP, TRANK1, TRAP1, TRAPPC13, TRDMT1, TREM1, TRIM22, TRIM23, TRIM24, TRIM25, TRIM35, TRIM5, TRIM58, TRIM68, TRIM73, TRIP10, TRIT1, TRMT1, TRMT10C, TRMT13, TRMT44, TRMU, TRO, TRPC1, TRPC4, TRPC6, TRPM3, TRPV2, TRPV4, TRUB2, TSC22D3, TSC22D4, TSFM, TSGA10, TSHZ3, TSN, TSPAN11, TSPAN4, TSPAN9, TTC12, TTC21A, TTC21B, TTC28, TTC33, TTC4, TTC7A, TTF2, TTI2, TTLL4, TUB, TUBB6, TUBD1, TUBE1, TUFT1, TUSC3, TVP23C, TWIST1, TWIST2, TWSG1, TXK, TXN2, TXNDC12, TXNIP, TXNL4A, TXNL4B, TXNRD3, TYMP, TYROBP, TYRP1, TYW3, UAP1L1, UBAP1L, UBC, UBE2A, UBE2QL1, UBE3D, UBE4B, UBIAD1, UBXN8, UCHL1, UCP3, UFL1, UGCG, UGT8, UIMC1, ULBP3, ULK4, UMPS, UNC119B, UNC13D, UNC93B1, UNG, UQCC6, UQCRC2, UQCRH, UQCRHL, URB1, USP45, USP46, UTP15, UTP20, UTP3, VAMP4, VAMP5, VAMP7, VAPB, VASN, VCAM1, VCAN, VCL, VEGFC, VENTX, VGLL3, VHL, VIM, VIT, VSIG1, VSIG4, VSIG8, VSTM4, VWF, WARS2, WBP1, WBP1L, WDPCP, WDR12, WDR19, WDR26, WDR3, WDR31, WDR33, WDR36, WDR4, WDR53, WDR55, WDR59, WDR73, WDR88, WDR93, WEE2, WRAP73, WRNIP1, WWTR1, XPC, XPNPEP3, XPR1, XRCC2, XRCC6, XTBD1, XYLB, YBEY, YPEL4, YRDC, YTHDC1, YTHDC2, YTHDF2, YWHAG, ZBED8, ZBTB12, ZBTB24, ZBTB3, ZBTB35, ZBTB40, ZBTB49, ZC3H8, ZC3HC1, ZCCHC4, ZCCHC9, ZEB2, ZFAND2A, ZFAND3, ZFAND4, ZFP2, ZFP36, ZFP62, ZFP69B, ZFP90, ZFP92, ZFPM2, ZFYVE9, ZG16, ZGLP1, ZKSCAN2, ZKSCAN3, ZKSCAN4, ZMYM1, ZMYM4, ZMYM6, ZMYND12, ZNF100, ZNF101, ZNF121, ZNF124, ZNF132, ZNF134, ZNF136, ZNF174, ZNF18, ZNF180, ZNF181, ZNF184, ZNF185, ZNF19, ZNF195, ZNF197, ZNF2, ZNF20, ZNF200, ZNF202, ZNF223, ZNF225, ZNF229, ZNF23, ZNF232, ZNF235, ZNF239, ZNF248, ZNF253, ZNF274, ZNF276, ZNF283, ZNF286A, ZNF30, ZNF302, ZNF320, ZNF324B, ZNF331, ZNF346, ZNF35, ZNF354A, ZNF354B, ZNF365, ZNF385D, ZNF391, ZNF395, ZNF397, ZNF417, ZNF433, ZNF440, ZNF442, ZNF443, ZNF445, ZNF460, ZNF467, ZNF469, ZNF483, ZNF485, ZNF487, ZNF490, ZNF512, ZNF518B, ZNF521, ZNF527, ZNF532, ZNF551, ZNF555, ZNF558, ZNF563, ZNF564, ZNF565, ZNF566, ZNF571, ZNF572, ZNF573, ZNF583, ZNF586, ZNF587B, ZNF589, ZNF596, ZNF607, ZNF616, ZNF619, ZNF620, ZNF627, ZNF644, ZNF658, ZNF662, ZNF670, ZNF675, ZNF684, ZNF69, ZNF691, ZNF70, ZNF709, ZNF713, ZNF74, ZNF749, ZNF763, ZNF77, ZNF772, ZNF778, ZNF780B, ZNF782, ZNF79, ZNF791, ZNF792, ZNF799, ZNF804A, ZNF814, ZNF852, ZNF878, ZNF888, ZNF891, ZNG1A, ZNG1B, ZNG1E, ZNHIT6, ZNRF3, ZRANB2, ZRANB3, ZSCAN2, ZSCAN20, ZSCAN26, ZSCAN32, ZSCAN5A, ZSWIM4, ZSWIM5, ZXDC, ZYX
